Paper: PMC12336071
Source: Rummagene, which extracts columns of genes from supplementary tables. Genes are given as human symbols even where the study used another organism, and not in the table's order.

Column: 10753_2024_Article_2210.nxml-Table_3-Biomarkers_not_significantly_altered_in_CSDH_compared_to_peripheral_blood
Genes (5): CRP ICAM1 RBP4 SHB VCAM1
